Paper: PMC7007694
Source: Rummagene, which extracts columns of genes from supplementary tables. Genes are given as human symbols even where the study used another organism, and not in the table's order.

Column: 13229_2020_318_MOESM2_ESM.xlsx-Table_S9-Table_S9_The_list_of_647_epilepsy_candidate_genes
Caption: mapped to the network and the hippocampal gene-pathway bipartite network was extracted (Additional file **2**)  Additional file 2: Table S1. The 15,254 expressed genes. Table S2. The gene list of hippocampal interactome. Table S3. The 9205 interactions among the expressed genes. Table S4. The 1247 differentially expressed genes. Table S5. The 787 upregulated genes. Table S6. The 460 downregulated genes. Table S7. The gene list of DEG subnetwork. Table S8. The gene list of ASD subnetwork. Table S9. The list of 647 epilepsy candidate genes. Table S10. The gene list of epilepsy subnetwork. Table S11. The list of 909 learning/memory related genes. Table S12. The gene list of learning/memory subnetwork. Table S13. The KEGG clusters involved in ASD subnetwork. Table S14. The KEGG clusters involved in epilepsy subnetwork. Table S15. The KEGG clusters involved in learning/memory subnetwork. Table S16. The common KEGG clusters involved in three subnetworks. Table S17. Hippocampal gene-pathway bipartite network. Table S18. Hippocampal DEG gene-pathway bipartite network. Table S19. Hippocampal ASD gene-pathway bipartite network. Table S20. Hippocampal EP gene-pathway bipartite network. Table S21. Hippocampal LM gene-pathway bipartite network. Table S22. Genes involved in DEG gene-pathway bipartite network. Table S23. Genes involved in ASD gene-pathway bipartite network. Table S24. Genes involved in EP gene-pathway bipartite network. Table S25. Genes involved in LM gene-pathway bipartite network. Table S26. Hippocampal converged-pathway bipartite network module. Table S27. Genes involved in converged gene-pathway bipartite network module. Table S28. Comparison of enriched pathways in DEG-pathway bipartite network and those enriched in DEGs PPI network. Table S29. Comparison of enriched pathways in ASD gene-pathway bipartite network and those enriched in ASD PPI network. Table S30. Comparison of enriched pathways in EP gene-pathway bipartite network and those enriched in EP PPI network. Table S31. Comparison of enriched pathways in LM gene-pathway bipartite network and those enriched in LM PPI network
Genes (554): FGFR3, NRXN1, DCLK2, PLA2G4A, JRK, ARF6, GUF1, ACTB, KCNAB1, SLC1A2, AMPD2, SLC6A1, KCNJ2, CASK, IFNA6, GJA1, TWNK, RBSN, AFG2A, GLUL, SCN4A, ADPRS, PLPBP, ACKR4, KCNQ2, CYB5R3, BMP5, COQ5, IFNA13, TIMMDC1, HAX1, NEB, DBP, DNM1L, SYT2, TSPAN7, TUBA3E, MT-ATP6, SRPX2, CASR, RANBP2, KCNQ5, PIGC, FTL, GABRG1, DHFR, KCND2, CLN6, MAPT, GSK3A, NAPB, CLN3, TNF, DNAJC5B, MAPK10, BRAT1, SKI, FXN, COTL1, PACS2, MPP7, DNM3, FOLR1, GPR37L1, TSC2, L1CAM, NDUFA8, EFHC2, D2HGDH, CACNG2, GABRB3, KPNA7, CDKL5, GABRA6, BSN, ST3GAL5, PDYN, PWP2, GRINA, KCNA2, SLC4A3, SLC12A2, CCDC88A, SYN2, TSEN15, SGCE, SCN9A, PLCB1, RBFOX3, FOXP2, GNAO1, GOLGA8H, NACC1, RBFOX1, CNTNAP2, SLC20A2, KIF4A, NPRL3, GRPR, OPHN1, SMS, SZT2, ZNF44, NUS1, NIPA2, TOP6BL, ABCC2, PIGN, ATP1A2, HSD17B10, ALDH7A1, ADAM22, CARS2, FGF2, NGLY1, ARHGEF9, NPC1, PNKP, DOCK7, CNPY3, MIB1, TRAPPC6B, DEAF1, DYNC1H1, PIGS, GPHN, SCN1A, GRIN2A, GSK3B, HCN4, DLX1, ARFGEF2, ST3GAL3, MPC1, GOLIM4, PODXL, NPC2, NID1, KCNQ3, COL6A2, TICAM1, BRINP1, MAGI2, PTEN, LIAS, SCN3A, SERPINI1, PHF6, SYNJ1, AP3B2, UBE3A, RBPJ, MARCHF6, GBA1, LGI1, SCN8A, YWHAG, C3, CHRM3, ADRA2B, SUCO, RORA, GLI3, CACNA1A, ENG, FARS2, HCN1, NEDD4L, SPR, CLCN1, CSMD3, GABBR1, SLC9A6, GMPPB, NECTIN3, NREP, NF1, NDUFA1, U2AF1, MLLT3, CERS1, PAQR8, ATP13A2, GJD2, COG7, KIAA1217, SNIP1, SHANK1, MT-ND6, AARS1, NPRL2, ATP6V1A, AKT3, CRAMP1, ATP1A3, UBE2A, PRICKLE1, CLCN4, PIGQ, EYA1, RHOBTB2, LBR, ALG3, SLC16A1, PCDHB4, DPM2, INO80, REST, DAPK1, AFG3L2, KCNJ11, MAOA, CLN8, AQP4, WWOX, ATP10A, PLAA, KCNC1, PNPT1, SLC25A12, TRMT44, TNK2, DMD, STX1B, SLC45A1, CCDC172, ARHGEF15, TRAPPC10, MYH10, LGI4, CTSA, EXOC6B, DLG3, HCN2, CUX2, BNC2, KCNA1, APP, HACE1, RFX3, SIK1, TIMM50, MTOR, DLG2, SNAP25, FGF7, SCN5A, HEPACAM, GRIK1, COQ4, SRGAP2, PIGM, GABRD, STAMBP, PRRT2, DDHD2, RYR2, GRIK2, ITPR1, SLC35A3, PIGH, GRM3, SCN1B, KCNAB2, SLC2A1, NTRK2, KIF5C, MT-CO1, MAP3K3, STRADA, UBR5, PIGA, CACNA2D2, CBLN2, ATN1, FAR1, KDM6A, DEPDC5, CACNA1H, SLC6A3, GRIA3, CHD2, SLC6A8, SLC25A22, GABRG2, NDE1, MRI1, GABRA1, LGI3, PLG, CNTN2, SAMD12, NARS2, TNRC6A, PSEN1, KCNT2, ST8SIA2, OCA2, PIGV, GAPDH, MLC1, ASPM, TNS3, SLC9A9, KCNT1, FOXG1, GCK, SLC1A3, EIF2S3, KCNH1, FYN, GAD2, YEATS2, NEU1, IDS, ELP4, AGTR2, SYNGAP1, HMGB1, CYFIP2, NDP, ACOT7, EIF2B5, FLNA, CCNQ, RNF115, PPP3CA, ADGRV1, CACNB4, AUTS2, ABCA5, CACNA2D1, COL18A1, DYRK1A, TUBG1, MBOAT7, FMR1, CAMSAP2, PRNP, CHRNA4, GRIN2D, SLC33A1, DBH, WNT8B, SLC1A1, TBC1D24, EFHC1, OTX1, CLTC, ADAM29, MATN4, C1orf94, NDUFV2, SYP, IER3IP1, ABCB1, KCNH5, SETD2, RAB18, DNM1, DENND5A, SLC4A10, SLC35A2, GFAP, GRIN2B, RUBCN, DGKD, SLC13A5, GABRA2, UBA5, EPM2AIP1, RAB39B, VRK2, WDR45B, ASAH1, COQ2, HDAC9, SPTAN1, SYN1, CST3, KCNV2, CHRNB2, FIG4, KCNN3, FGF22, DHDDS, GPAA1, HTR3A, DCX, MECP2, EPHB1, ARV1, PRKN, BDNF, PPP2R2C, GOSR2, CDIP1, KCNK2, NEXMIF, COL3A1, CFL1, SCARB2, TBCK, POLG, RELN, FSTL5, PTPRD, CPLX1, AP4S1, TSC1, HCFC1, CBLN1, BRD2, OPA1, CP, ARX, MC3R, TNFRSF1B, SF3B2, ITPA, ABRA, CBL, DNAJC6, HIP1, SLC19A3, CNKSR2, PNPO, PDXK, YWHAE, PCDH19, ALG13, GRIN1, CHRNA3, KCTD7, EPB41L1, FRRS1L, COL4A1, TCF4, ATRX, NHLRC1, TUBB2A, KCNJ8, NCKAP5, ICAM5, FGF12, EMX2, SLC12A5, HLF, PRICKLE2, COX8A, WDR62, SEC24D, PAFAH1B1, LGI2, CCS, GSTA4, NKAIN2, OPRM1, BCKDK, KCNB1, OPALIN, PIGO, SHANK3, DMBX1, ACMSD, OTUD7A, CLPB, EEF1A2, TXN2, MDH2, TUBB3, TRNP1, CHL1, TRAK1, RTN4R, ABCC8, PPP1R3C, GABRB1, ATP6AP2, HNRNPU, GABRB2, SACS, CHRNB3, DPYD, KIF2A, GRIP1, PCDH7, CAD, HPRT1, LNPK, NDUFV1, RAPGEF2, TNFRSF1A, CILK1, NECAP1, BRWD3, CHRNA2, ZFP57, MBD5, TLR4, VPS35, HTR2A, GATA6, ROGDI, TMEM114, APOE, TEF, CSMD1, KCNJ10, PCMT1, ZEB2, CLCN2, PTCHD3, DLGAP2, CHRNA7, DPM1, MEF2C, STXBP1, MAST4, MCCC1, ERMARD, KDM5C, CPA6, IRF2BPL, CSTB, KCNV1, TSPEAR, GFRA1, ANOS1, GABBR2, CRH, GRIA2, ME2, HTR2C, JUN, GAL, NHS, ADSL, CACNA1G, CYP2C9, KCNH2, SCN2A, KCNMA1, SLC9A1, CSNK1G1, EPM2A, LMNB2, PDE7A, CELSR3, MT-CYB, PTPN23, PIGP, NEUROD1, PRDM8
